Paper: PMC8264552
Gene lists read by software from the paper's tables and supplementary files (Rummagene). Names were converted to human gene symbols, whatever the organism studied; row order is not kept.

Column: fphar-12-705498.nxml--Sample_no
Caption: sources and the time of collection of dried ripe fruits of GF were indicated (**Table 1**)  Information related to GF samplesS1S2S3S4S5S6S7S8S9S10S11S12S13S14S15S16S17S18S19S20S21S22S23S24S25S26
Genes (14): RPS24 RPS19 RPS15 RPS25 RPS23 RPS20 RPS17 RPS26 PSMD1 RPS21 RPS13 RPS16 RPS5 RPS18
